Source: Rummagene, which extracts columns of genes from supplementary tables. Genes are given as human symbols even where the study used another organism, and not in the table's order.

Genes (13): ALCAM, CD14, CD19, CD34, CD44, CD80, ITGB1, MCAM, NT5E, PECAM1, PTPRC, THY1, VCAM1
Column: 12015_2024_Article_10696.nxml-Table_4-MSCs; 12015_2024_10696_MOESM1_ESM.docx-1-MSCs

Paper: PMC11087324
